Paper: PMC7658001
Gene lists read by software from the paper's tables and supplementary files (Rummagene). Names were converted to human gene symbols, whatever the organism studied; row order is not kept.

Column: 41380_2020_Article_734.nxml--Unnamed_1
Caption: that were significantly (p ≤ 0.05) associated with AUD in the discovery cohort and 7294**1**  Association of DNA methylation with AUD status across multiple cohortsGeneGAS5a; SNORD47SNORD72;RPL37FKBP5MYST3GAS5b; SNORD78UBA3LINC01126SNORD22;SNHG1HNRNPA1RASGRP1RPL37B2MSTAM2FAM113BAHRRPRKCZNOTCH1POU2F2TOLLIPMYH10PEX14GLTSCR1
Genes (17): MYH10, PCED1B, KAT6A, POU2F2, PEX14, FKBP5, TOLLIP, B2M, NOTCH1, RPL37, BICRA, AHRR, STAM2, RASGRP1, HNRNPA1, PRKCZ, UBA3
